Paper: PMC7394696
Source: Rummagene, which extracts columns of genes from supplementary tables. Genes are given as human symbols even where the study used another organism, and not in the table's order.

Column: Table_2.DOCX-0-Splicing_factors
Caption: regression analysis found that 36 SFs were related to survival in the TCGA-CC cohort (**Supplementary Table S2**)  Survival-related SFs were filtered by univariate COX regression  Click here for additional data file
Genes (36): C9orf78 CCDC12 CLK2 CWC22 DDX1 DDX18 DDX39A DNAJC6 EFTUD2 FAM50A FMR1 GEMIN5 GPKOW HSPA5 INTS3 ISY1 PCBP3 PPIE PQBP1 PRMT5 PRPF40B PSIP1 RBM3 RBM4 SF3A2 SNRNP25 SNRPA SNRPD3 SNRPE SNRPN SRPK2 STEEP1 TOP1MT WBP4 ZC3H11A ZC3H13

Column: fgene-11-00726.nxml--Gene
Caption: Eight CC specific AS events involved in the final prognostic predictor are listed in **Table 3**  CC specific AS events involved in the final prognostic predictorFOXRED2FCF1NDUFA3MAN2A2NHLRC3SHFWNT7BRBM7
Genes (8): FCF1 FOXRED2 MAN2A2 NDUFA3 NHLRC3 RBM7 SHF WNT7B
